Paper: PMC9794113
Gene lists read by software from the paper's tables and supplementary files (Rummagene). Names were converted to human gene symbols, whatever the organism studied; row order is not kept.

Column: 12951_2022_Article_1746.nxml--Membrane_source
Caption: against key membrane proteins with specific protein markers (Fig. 3H). As shown in Table **2**  Macrophage and macrophage-derived exosome membrane surface markers that may contribute to nanomaterials’ applicationMacrophage membraneMAC-1CD47CCR2CD36TNFR2CD66aCD126CD119CD135CD309CD44CSF1RTLR2/4F4/80CD206CD11a/b/cCD14CD130CD120a/bCD68Exosomes derived from macrophagesCD163CD9LAMP2ALIXTSG101CD63CalnexinCD81Flotillin-1
Genes (21): CCR2 CD14 CD163 CD36 CD44 CD47 CD63 CD68 CD81 CD9 CSF1R FLT3 IFNGR1 IL6R IL6ST KDR LAMP2 MRC1 PDCD6IP TNFRSF1B TSG101
